Gene lists read by software from the paper's tables and supplementary files (Rummagene). Names were converted to human gene symbols, whatever the organism studied; row order is not kept.

Genes (5): ATP5PF, FLT1, KDR, CRYAA, TMSB4X
Column: molecules-27-03360.nxml--Gene_Name
Caption: to abundance regardless of the p-value, the largest changes were observed for aflibercept domains (**Table 2**)  Proteins with fold changes >2.0 or <0.5FLT1IGHG1KDRATP5PFTMSB4XCRYAA

Paper: PMC9182497
